Gene lists read by software from the paper's tables and supplementary files (Rummagene). Names were converted to human gene symbols, whatever the organism studied; row order is not kept.

Genes (12): YBX1 SREBF1 ZFP36L2 ZEB1 TCF4 MLXIPL MESP1 NR1H3 PRRX1 OSR2 PPARG EGR1
Column: 42255_2023_Article_820.pdf-4-FR

Genes (9): CEBPB CEBPA HOXA5 ZNF706 COL12A1 NFE2L2 ZBED3 CARHSP1 GTF3A
Column: 42255_2023_Article_820.pdf-4-PC_O

Genes (10): RXRA SFPQ EBF2 KLF4 MYC JUN ATF4 TGIF1 FOSB RBPJ
Column: 42255_2023_Article_820.pdf-4-L_PL

Genes (5): ZNF117 CREB3L1 COL6A1 TWIST1 ZNF503
Column: 42255_2023_Article_820.pdf-4-SE_M

Genes (10): NFYB SON GTF2I RERE FOSL2 SMAD3 SUB1 MAFB NR4A1 ZEB2
Column: 42255_2023_Article_820.pdf-4-A_PK

Genes (23): MAF ZFHX4 NFATC4 PLAGL1 PBX1 KLF9 HBP1 HOXB7 COL6A3 CAMTA1 NR2F6 HMGB1 FOXO1 TCF7L2 NFIC GLI4 RREB1 CREBRF ZNF664 ZNF580 SP100 ESRRA NR2F2
Column: 42255_2023_Article_820.pdf-4-R_3

Genes (18): MXD4 HIF3A AKNA JUND TFAM PREB KLF15 ZHX1 FOXP1 RXRG EPAS1 THRA BNC2 ZNF90 HMGB2 RUNX1 FOXO3 CEBPD
Column: 42255_2023_Article_820.pdf-4-Unnamed_41

Genes (51): IGFBP3 CRYAB FN1 TNFRSF11B PRRX1 HMGA1 NPM1 ACTA2 HOXC8 IGFBP5 THBS1 ANXA1 PHGDH UBB DKK1 BGN TKT PENK PLAT CCDC80 MGST3 RNH1 EIF4A1 TM4SF1 MYL6 RPS29 PDGFRA SVIL MAP1B LDHA ANKRD1 PLPP3 MGP RPL36A COTL1 INHBA SERINC2 RPS2 LXN TIMP3 PTX3 CXCL12 UBC AKAP12 RPL22L1 TALDO1 KISS1 ACAN IGFBP7 HOXB7 SCUBE3
Column: 42255_2023_820_MOESM3_ESM.xlsx-2-DE-seq_analysis-Gene
Caption: subcutaneous adipocytes have been found to be more efficient in storing lipids than visceral adipocytes**1**  Supplementary Table 1. Sample overview of preadipocytes. Supplementary Table 2. DESeq analysis between progenitors from different depots. Wilcoxon rank-sum test and multiple hypothesis testing using the Benjamini–Hochberg method was used. Supplementary Table 3. Sample overview time series. Supplementary Table 4. Number of P branch cells per depot. Supplementary Table 5. Branch-specific genes encoding secreted products. The analysis was based on BEAM analysis, using a likelihood ratio test to find branch-specific genes. Supplementary Table 6. Branch-specific transcription factors. The analysis was based on BEAM analysis, using a likelihood ratio test to find branch-specific genes. Supplementary Table 7. Genes clustered by BEAM analysis, using a likelihood ratio test to find branch-specific genes. Supplementary Table 8. Transcription factor list from the BEAM genes identified by a likelihood ratio test. Supplementary Table 9. REVIGO gene-set enrichment analysis on the BEAM output genes was done with the R package gProfileR. The P values are thus from gProfileR, which uses Fisher’s one-tailed test, also known as cumulative hypergeometric probability, as the P value measuring the randomness of the intersection between the query and the ontology term. The P value represents the probability of the observed intersection plus probabilities of all larger, extreme intersections. Supplementary Table 10. BATLAS results in pseudotime. Supplementary Table 11. GWAS for CELLECT analysis. Supplementary Table 12. CELLECT results. Supplementary Table 13. RNAscope probe list. Supplementary Table 14. Demuxlet results

Genes (46): PLTP MDK VEGFB NMB C1QTNF1 IGFBP5 NRP1 PPIA SPARC APOC1 TFRC GHR GPI HP ADIPOQ PLA2G12A COL4A1 CHI3L2 CTSD LAMA4 PCOLCE2 PRADC1 COL4A2 SAA1 LGALS3BP LPL TNFRSF1A CRELD2 SERPINF1 ITIH5 F3 PKDCC AGT ANGPTL4 SEMA3G RBP4 LGALS1 APOE PPIB PXDN AZGP1 HSPG2 BMPER GSN NICOL1 TIMP4
Column: 42255_2023_820_MOESM3_ESM.xlsx-5-Branch-specific_secr_genes-Upper_Branch

Genes (108): CILP COL6A3 TNXB SPON2 ADAMTS1 TIMP2 COL1A2 GPX3 CLEC3B COL6A2 C1R LOXL1 FAM3C LTBP2 LAMA2 DPT S100A13 SERPING1 SOD3 APOD C1orf54 FAP LUM LOX TNFRSF11B IGF1 CRISPLD2 SPOCK1 PODN IL1R1 FBLN2 CCDC80 LGALS3 LRRC17 CLU MGP TGFBI CCN1 MFAP2 FBN1 ADM FBLN1 ELN CTHRC1 EFEMP2 EFEMP1 FN1 CCN5 IGF2 PLA2G2A ANXA1 MFGE8 C1S NID1 CLEC11A FSTL1 ANXA2 NPC2 IGFBP6 SLPI IGFBP7 SERPINE1 PRELP IGFBP4 THBS2 PLAT LY96 CRLF1 FST LAMC1 TFPI SEMA3C COL1A1 CXCL12 DCN THBS1 GAS6 CCN2 FGF7 MFAP4 MMP2 PCOLCE COL3A1 CST3 IL33 NGF COL6A1 OLFML3 PTGDS GRN PRSS23 NBL1 TIMP3 TIMP1 POSTN COL12A1 VCAN SLIT3 MFAP5 CCL2 FBLN5 C3 PTX3 ADAMTS5 BGN IL6ST HTRA1 CTSB
Column: 42255_2023_820_MOESM3_ESM.xlsx-5-Branch-specific_secr_genes-Lower_Branch

Genes (59): FOXO1 SFPQ MLX SREBF1 CEBPA ZNF664 NR1H3 NR3C1 PHB1 ESRRA YBX1 PREB ZHX1 MLXIPL KLF6 ID3 ZNF706 SUB1 SLC2A4RG MAFB ZBTB16 ZBED3 RXRA HOXA5 ZNF207 SREBF2 CEBPB RERE RREB1 PBRM1 CAMTA1 ZNF117 MYC REPIN1 EBF1 TFAM NR2F6 HOXB6 THYN1 GTF3A STAT3 ZNF580 TWIST1 HSF1 AKNA MSX1 PPARG ZNF385A SOX4 RXRG ZEB2 THRA GLI4 GTF2I NFIC SON MXD4 MESP1 EBF2
Column: 42255_2023_820_MOESM3_ESM.xlsx-6-Branch-specific_TFs-Upper_Branch

Genes (61): ZFP36L1 FOXP1 JUND TGIF1 TSC22D3 OSR1 PBX1 JUN RUNX1 ID3 SNAI2 CREB3L1 STAT1 FOSL2 NFE2L2 HOXB7 MAF ID2 NFYB ATF4 ID1 AHR ZFHX4 CEBPD KLF9 HBP1 EGR1 PRRX1 TCF7L2 FOS NR2F2 ZBTB38 FOXO3 ARID5B SP100 HIF3A NFATC4 PLAGL1 LITAF CARHSP1 PRRX2 OSR2 KLF4 ZEB1 HMGB1 TSHZ2 CREBRF TCF4 DNAJC1 HMGB2 ZFP36L2 FOSB JUNB RBPJ EPAS1 SMAD3 BNC2 NFIA NR4A1 NFIB ZNF503
Column: 42255_2023_820_MOESM3_ESM.xlsx-6-Branch-specific_TFs-Lower_Branch

Genes (400): ADM SLC25A4 EIF5A SLC40A1 BCAP31 MRPL23 ADIPOQ MT-CO2 PLA2G2A EPHB6 AOC3 ACLY FNDC4 HADH SNAI2 CHI3L2 RAB31 LAPTM4A COL1A1 FSTL1 CCL2 DBI HSD11B1 IFITM3 LGALS12 ABCA6 FBLN2 FABP4 TCEAL9 PRDX2 HLA-DMA CEBPA TNNT3 HSD17B12 ELOVL5 SH3PXD2A YWHAZ TIMP4 USP53 TCEAL4 FAH CAT BOLA3 TIMM13 CFD COX7C CAV1 ECH1 NDUFS6 ALDH1L1 HSPE1 COX14 VIM IL17RE FABP5 CYB5A CAMK1 FN1 ATP5MC3 PDE3B CCN2 GPNMB MDH1 FBLN1 CAVIN3 IL6ST HSPD1 PEMT THRSP ALDOA LGALS3 IGFBP6 C11orf96 PROCR ATP5MF CTSK PRXL2A MRPL12 NDUFS5 IFITM2 EMP3 ASPH S100A4 ANKRD28 MFGE8 LHFPL6 RDH5 NUPR1 RSL24D1 OSR2 MT-CYB SMIM14 LSP1 ERV3-1 MT-ATP6 STOM SCD RETSAT G6PD FRMD6 GBE1 NDUFB7 TIMP2 NME1 B2M MRAP PPP1R1A MRPS12 HSD17B11 GPAM MTLN SPON2 CS ADISSP HK2 MGST3 AURKAIP1 LPL MYL6 MESP1 ZFP36 NEXN NDUFAB1 BEX3 LOX C1S NNMT COX6A1 COX7A1 CYP1B1 PRRX1 NDUFA6 PLAC9 COL1A2 DEPTOR EGR1 MXRA8 ISLR ATP5MK FZD4 PRSS23 MME CTHRC1 CALD1 DPT COX6B1 NAP1L1 NDUFC2 S100A10 C1R NR1H3 PPP1R14B PSMA7 PTGDS SLC25A5 IER2 GCSH TMEM59L CPB1 CALHM2 NDUFS7 CLMN PLPP1 YPEL3 RTN4 MRPL41 ACADVL RRAS GLRX5 ECHS1 CCDC80 CHCHD10 FGF7 HP MLF2 COX8A CYBRD1 TXNRD1 CALR GNG11 YWHAG PDLIM2 LGALS1 PLPP3 MARCKS TECR FASN PCK1 CD34 C1QBP AKR1C2 RIN2 MMD MICOS13 PCOLCE ATP5PO PDXK TSKU THBS1 MT-ND5 HSP90AA1 HEBP2 SLC38A2 CISD3 SERPING1 CST3 DGAT2 UQCRC1 SLC25A6 RTN3 UROS ATP5F1D ETFB CYC1 PLIN4 MT-CO1 EIF4EBP1 MVD PPARG HILPDA MGST1 ACSL5 IFITM1 COX7B PLIN1 ZFP36L2 SH3D19 PNRC1 HADHB S100A6 RHOB CSAD UQCRH TMSB4X INSIG1 ATP5PF CCN5 NDUFA3 FOS PPP1R15A MKNK2 ATP5F1B CRLF1 PRKAR2B ABCA8 NME4 DPYSL2 SREBF1 CDKN2C RASD1 SERPINE2 OLFML3 CYCS TPM1 ACSL1 IDI1 LDHA COX5B CIDEC LIPE CD59 SLIRP CLU ATP5ME HMGCS1 UCP2 RAN TIMP1 AKR1C3 TCF4 ACAA2 SAT1 APOD MPC2 NDUFB2 FDPS ME1 RBP4 IGF2 RPL22L1 TPI1 COXFA4 NDRG1 ATP5MG G0S2 FADS1 GPC1 POLD4 FKBP1A VDAC1 ADD3 DYNLL1 BASP1 ADIRF PLAAT3 ACAT2 ZFP36L1 SPOCK1 GASK1B HSD17B10 MFAP4 DSTN EFEMP1 TPM4 SLIT3 ACSS2 MFAP5 ZEB1 BICC1 CAV2 TIMM8B VGLL3 C1orf21 PTX3 CD36 RPLP2 NOTCH3 FBLN5 ATP5F1E COL4A2 MDH2 COX7A2 TFPI COX17 PHB1 MGP ITGA7 ACACB AXL APOE AIFM2 DHCR24 NHP2 DDR2 ENO1 JUNB DCXR SHC1 GPD1 MAP1B CCN1 PDGFRA NDUFAF8 DLAT PNPLA2 FBN1 MYADM CD99 DAB2 DDT TOB1 UQCRQ PTMA MMAB MTCH2 PMP22 IDH1 CILP LETM1 PRDX6 ACTG1 PTGIS S100A13 ISOC2 MRAS ACO1 MT-CO3 UQCRFS1 LUM DKK1 COX5A COL4A1 ARID5B HCFC1R1 VKORC1L1 HSPA8 MSMO1 CLDN11 PRELID1 CARHSP1 AGPAT2 CBR3 SEMA3C MLXIPL DECR1 UQCR10 NDUFS8 MCRIP2 FHL1 COL3A1 MT-ND4 DCN MICOS10 ACO2 AQP7 TALDO1 SLC25A1 IGFBP7 NDUFA1 ATP5MC1
Column: 42255_2023_820_MOESM3_ESM.xlsx-7_-_BEAM_genes-gene

Genes (35): DDR2 PHB1 MESP1 VGLL3 ARID5B SNAI2 PRRX1 MLXIPL JUNB FZD4 CARHSP1 PLPP3 PRDX2 CEBPA CAT YWHAZ PTMA CYP1B1 CD36 EGR1 C1QBP BOLA3 TMSB4X CLU PTGIS ZFP36L2 SREBF1 TCF4 OSR2 FOS CD34 ZEB1 NR1H3 ZFP36L1 PPARG
Column: 42255_2023_820_MOESM3_ESM.xlsx-8_-_BEAM_TF_analysis-ensembl_gene_ID; 42255_2023_820_MOESM3_ESM.xlsx-8_-_BEAM_TF_analysis-gene_short_name

Genes (20): KRT18 DCN EGR1 YBX1 SNAI2 PPARG UCP2 POSTN PRRX1 APOD ARID5B JUNB ZEB1 ID3 SREBF1 ID1 ADIPOQ MYC CEBPA NR1H3
Column: 42255_2023_820_MOESM3_ESM.xlsx-13-_RNAscope_list-Probe_Target

Paper: PMC10290958
